Source: Rummagene, which extracts columns of genes from supplementary tables. Genes are given as human symbols even where the study used another organism, and not in the table's order.

Genes (836): ABI2 ABI3 ABI3BP ABL2 ABLIM3 ABTB1 ABTB3 ACAT2 ACBD4 ACCS ACP7 ACSL5 ACTL8 ACTR3 ACVR2B ADAM19 ADAMTS18 ADAMTS2 ADARB2 ADGRE5 ADNP2 ADTRP AFDN AFF2 AJAP1 ALDH1L2 ALDH2 AMIGO2 ANKRD33B ANLN AOAH AOX1 ARHGAP29 ARHGAP4 ARHGDIB ARHGEF28 ARHGEF4 ARK2N ARL5A ARMCX2 ARMCX4 ARPC2 ARRB1 ASB1 ASB9 ATF2 ATP1A1 ATP5F1A ATP6V0E2 ATP8B1 AVPI1 AVPR2 B3GALNT1 B4GALT6 BACE1 BARD1 BBC3 BCAM BCL2 BCL2A1 BDH1 BDNF BEX1 BNC1 BRCA2 BUB1 BUB1B BZW2 C15orf62 C18orf21 C18orf54 C19orf33 C1GALT1 C1RL C1orf226 C3orf18 C5AR1 CA12 CAMK2N1 CAPN5 CBX3 CBX6 CCBE1 CCDC149 CCN2 CCT6A CD70 CD9 CDC25B CDCP1 CDH13 CDH2 CDH4 CENPE CENPF CENPU CEP170 CEP55 CES1 CES3 CGNL1 CHPF2 CHST2 CIP2A CIT CITED4 CKAP2 CKAP2L CLCN5 CLEC5A CLK1 CLTC CLU CNDP2 CNKSR2 COA1 COCH COL16A1 COL4A1 COL4A2 COL4A5 COL4A6 COL5A1 COL6A3 COL7A1 COPS8 CORO6 CPM CPNE7 CPVL CRACD CRYBG1 CSF2RA CSMD2 CSMD3 CSNK2A1 CSPG4 CTDP1 CTIF CUL4A CXCL8 CXXC1 CYB5A CYCS CYFIP2 DAPK1 DCC DDIT4 DENND1C DGKG DGKH DIAPH3 DLC1 DLL1 DMBT1 DNAH1 DNASE2 DNER DOC2A DOCK10 DOCK3 DOCK9 DOK4 DPP9 DPYSL2 DPYSL3 DRC11 DRC9 DSC2 DSG2 DTYMK DUSP4 DYM DYNC1I2 EAF1 ECT2 EDNRA EFNB1 EFNB2 EGFR EIF5 ELAC1 ELFN1 ELOVL2 ELP2 EMILIN1 EMILIN2 EMP1 ENOSF1 ENPP4 ENTPD6 EP300 EPAS1 EPB41L2 EPB41L3 EPG5 EPHA4 EPHB1 EPHB3 EPHB4 ERC2 ESCO2 ESF1 ESM1 ETS1 ETS2 EVI2A EXOC4 EXT1 EYA4 F11R FADS2 FAM20C FASTKD2 FBN2 FCGBP FCGR2A FDPS FECH FEM1C FEZ1 FHAD1 FHOD3 FILIP1L FIRRM FKBP11 FKBP1A FLG FLNC FLOT1 FMNL2 FOXF1 FREM2 FRMD6 FUT9 FZD3 GABBR2 GABPB1 GABRA2 GALNT1 GALNT12 GALNT18 GALNT4 GCNT1 GDNF GFI1 GGT1 GJB2 GLUL GNA12 GPC4 GPRC5A GPT GRAMD1B GRB10 GRIK2 GRIK4 GTF2F2 GULP1 H1-2 H1-4 H2AC11 H2AC4 H2AC8 H2AZ2 H2BC11 H2BC12 H2BC12L H2BC14 H2BC21 H2BC3 H2BC4 H2BC5 H2BC8 H3C10 H3C14 H3C15 H4C11 H4C2 HAT1 HBE1 HCLS1 HDAC9 HDLBP HECW2 HEMK1 HEPH HHIP HJURP HMGB1 HMGCR HMGCS1 HMMR HNRNPA2B1 HOXB13 HRNR HSD11B1 HSPB8 HSPG2 HSPH1 HTRA3 HYCC1 IER3IP1 IGFBP2 IGFBP3 IGFN1 IL11 IL11RA IL1B IL7R ILDR2 IMPACT INHBA INHBB INHBE INO80C INPP5F IPO5 IQGAP3 IQSEC1 IRS1 ISG20 ITGA11 ITGA4 ITGA6 ITGAX ITGB2 ITPR1 ITPRID2 IVNS1ABP JUP KATNAL1 KCNAB2 KCNC4 KCNN3 KCNS3 KCP KDSR KIAA1217 KIDINS220 KIF14 KIF21B KIF23 KLF9 KMT2C KPNA3 KPRP KRT15 KRT81 L3MBTL2 L3MBTL4 LAMA3 LAMB1 LAPTM5 LARGE1 LAT LATS2 LGALS3BP LGMN LIMCH1 LIPG LMO7 LPAR3 LPCAT2 LPIN2 LPIN3 LRATD1 LRCH1 LRP1 LRRC17 LRRC8C LRRFIP1 LTBP2 MAD1L1 MAFF MAGEC2 MALT1 MAOA MAP1A MAP3K12 MAP3K20 MAP4K4 MARCHF4 MARCHF7 MARCKS MATN2 MB21D2 MBD1 MCF2L MCM8 MCTP2 MDGA1 MDK ME2 METTL2B MEX3C MGAM MGMT MGST1 MID1 MIS18BP1 MKI67 MMP1 MMP9 MOCOS MOK MPZL2 MRPL32 MSX1 MTMR1 MUC13 MVD MXD4 MXRA8 MYEOV MYH10 MYH16 MYL12A MYL12B MYL9 MYO1B MYO1D MYO5B MYOM3 MYRF MZT2A NAP1L3 NARS1 NAV3 NCALD NCAM1 NCAM2 NCKAP1 NCKAP5 NCR3LG1 NDC80 NDRG4 NECAB3 NEDD4L NELL2 NEMP2 NFASC NFE2L3 NFIA NHSL2 NIF3L1 NIN NISCH NMNAT1 NOP56 NOS1AP NPAS2 NRBP2 NRCAM NRIP1 NRP2 NRROS NRSN2 NRXN2 NT5C3A NT5DC3 NTNG2 NUDT15 NUF2 NUP42 NUP58 NUP88 NXF2B OBI1 OBSCN OCLN OGDHL OPLAH OR51B2 OR51B4 OR51B5 OR51Q1 ORAI3 OSBP2 OSBPL6 OSCAR OTUD3 P2RX6 P3H2 P4HTM PADI3 PAGE1 PAGE2 PAQR3 PC PDE4A PDE4B PDE7B PDLIM1 PDLIM5 PDPN PDZD2 PDZD7 PEAR1 PELI2 PEX5L PFKFB3 PFKFB4 PGAP4 PGF PGPEP1 PHLPP1 PIEZO2 PIK3C2B PIK3C3 PIK3CA PLA2G4A PLAT PLCD3 PLD3 PLEKHG4 PLOD2 PLPP3 PLPPR2 PLXDC2 PLXNA1 PLXNA2 PLXNA4 PLXNB1 PMAIP1 PMEPA1 PODXL POLL POM121C POR PPIA PPIG PPM1M PPP1R9A PPP2R2C PPP2R3A PRC1 PRDM1 PREX1 PRICKLE1 PRKG1 PTCHD1 PTCHD4 PTGR3 PTGS1 PTK7 PTMA PTPRB PTPRM PTPRS PTPRU PTRH2 PXDN PYGB QARS1 QSER1 R3HDM1 RAB12 RAB27B RAB3GAP1 RAI14 RANBP2 RANGAP1 RASA2 RASA3 RASSF2 RASSF5 RB1 RBBP8 RBFA RBM11 RBMS1 RCN3 RELN RFLNB RFX8 RGL3 RGMB RGPD5 RGS4 RHNO1 RHOF RIF1 RIN2 RINL RIOK3 RND3 RNF123 RNF138 RNF149 RNF152 RNF17 RPL17 RPRD1A RPS6KA2 RTTN RYR2 S1PR1 SACS SALL1 SALL4 SAMD3 SAP130 SARM1 SASH1 SCARF1 SCG5 SCN2A SDCCAG8 SEC22B SEMA3A SEMA3B SEMA3F SEMA4D SEMA5A SEPTIN10 SEPTIN2 SEPTIN7 SERPINB1 SERPINB5 SERPINB8 SERTAD4 SFMBT2 SGK1 SGSH SH2D3A SH2D4A SH3BP4 SH3BP5 SH3RF3 SH3TC2 SHISA2 SHQ1 SHROOM2 SIGLEC15 SIRPA SKA1 SKIL SLC12A5 SLC16A4 SLC17A9 SLC1A3 SLC27A3 SLC2A11 SLC33A2 SLC37A2 SLC38A1 SLC39A6 SLC46A1 SLC4A3 SLC6A15 SLC6A6 SLC7A1 SLCO1B3 SLFN11 SLITRK2 SLITRK4 SMAD2 SMAD4 SMAD7 SMC2 SMC4 SMCHD1 SMPD4 SNRPB2 SNTB1 SNX5 SOCS6 SORL1 SORT1 SOX7 SP3 SPART SPATS2L SPHK1 SPTLC3 SREBF1 SRGAP3 SS18 STARD13 STK17A STK32B STMN3 SULT1A1 SUSD5 SYDE1 SYNE1 SYNE3 SYNM SYT14 TAF4B TAGLN TAGLN2 TAGLN3 TATDN2 TBC1D2 TBX3 TCF4 TEAD2 TENM1 TERT TES TEX14 TEX19 TFDP1 TFRC TGFA TGFBRAP1 TGIF2 THBS1 THOC1 THSD1 TIMM21 TIMP3 TJP1 TLK1 TM4SF1 TMC7 TMEM129 TMEM179 TMEM205 TMEM47 TMF1 TMX3 TNFRSF11B TNFRSF19 TNFRSF1B TNFSF9 TNIK TNIP1 TNS2 TNS3 TOB1 TPGS2 TPTE TRANK1 TRAPPC8 TRIM13 TRIM4 TRIM59 TRIML2 TRIP12 TRPV1 TRPV3 TSHZ1 TSN TSPAN15 TSPYL2 TTC21B TTC39C TTL TTLL3 TTLL4 TUB TXNIP TXNL1 TXNL4A TYMS U2SURP UACA UAP1 UBA7 UBE2C UBE2Q2 UBE2S UCN2 ULK2 UQCC1 USP12 USP14 USP37 UTY VAMP8 VCAN VEGFA VMP1 VOPP1 VPS4B WASF3 WDFY1 WDFY2 WDFY4 WDR12 WDR75 WNK4 WNT5B WTIP WWC3 YES1 YPEL3 ZBTB25 ZC3H13 ZC3H15 ZC3H7B ZDHHC11 ZEB1 ZEB2 ZFP41 ZFP90 ZFTRAF1 ZFYVE28 ZMAT3 ZNF100 ZNF132 ZNF197 ZNF239 ZNF24 ZNF251 ZNF28 ZNF354C ZNF385D ZNF43 ZNF44 ZNF445 ZNF473 ZNF518B ZNF521 ZNF528 ZNF558 ZNF559 ZNF569 ZNF570 ZNF582 ZNF583 ZNF595 ZNF606 ZNF655 ZNF660 ZNF718 ZNF726 ZNF761 ZNF790 ZNF883 ZNF91 ZSCAN18 ZSWIM6
Column: FEB4-15-94-s002.xlsx-S1-Unnamed_1

Genes (86): ACOT2 ACTL8 ACTN2 ADAMTS18 AJAP1 AKAP12 ALS2CL APLN ARHGEF28 B3GNT7 CD33 CD9 CEMIP2 CEP170 CLTC CLU COCH COL4A1 COL6A2 CPNE7 CSPG4 CTSH DCHS1 DHRS2 DMKN DSP EGR1 EMILIN1 ENOSF1 ENPP1 EPB41L3 ESM1 EYA4 FBN2 FEZ1 FLNC FMN2 FN1 FZD3 GAGE2A GLUL HBE1 HMGCS1 HSD11B1 LDLR LOC122539214 LPAR3 LRP3 MAGEC2 MGMT MMP1 MN1 MYOM3 NECTIN4 NGFR NMRAL1 NRSN2 OR51B4 OR51B5 PAEP PARP16 PDPN PGAP4 PLXNA4 PPP2R2C PXDN RTN4RL1 SCG5 SERPINB1 SERPINE1 SIGLEC15 SKIL SPN SYNM TENM1 TFAP2C TMPRSS15 TNFRSF8 TSPAN18 UNC5B VCAN WDR81 ZFP90 ZNF528 ZNF83 ZNF91
Column: FEB4-15-94-s002.xlsx-S9-Unnamed_1

Paper: PMC11705486
